Paper: PMC9782217
Gene lists read by software from the paper's tables and supplementary files (Rummagene). Names were converted to human gene symbols, whatever the organism studied; row order is not kept.

Column: pharmaceutics-14-02680.pdf-0-Code
Genes (10): F11 F5 F12 F2 F7 F10 ATP5PF F3 F9 F8
